Source: Rummagene, which extracts columns of genes from supplementary tables. Genes are given as human symbols even where the study used another organism, and not in the table's order.

Genes (79): IL4R CAPN12 GRAMD4 NT5DC3 ITGAD C1GALT1 UVSSA OR2I1 BAK1 HLA-B PSRC1 NOTCH4 ADAT1 ZNF589 KCNB1 FADS3 NECTIN2 MRE11 ZNF493 ZFYVE19 TBKBP1 ZDHHC7 AFP MASP2 HLA-DOB POGLUT1 CDC14A STX7 GOSR2 SLC7A9 TAS2R4 CELSR2 DISP2 ZNF506 ZNF23 APOC4 SMC2 LLGL1 AGPAT1 DFFB CYP4A22 ATF6B WDR3 HS2ST1 ZNF675 HLA-DQB1 ETNK1 ARSA LGALS1 LY75 RPL28 CYP21A2 HLA-DRB5 SEL1L3 ALLC ME2 NPIPB12 CAMK1G GSDMD DAXX CNIH4 LTBP3 CLEC18A PRMT7 SMIM20 POU5F1 HLA-DQB2 CROCC PIGZ TMC4 NUDT19 DXO MYO5C MICA GALC STAT2 SORT1 DHRS1 SMTNL1
Column: 12935_2025_3931_MOESM1_ESM.xlsx-Supplementary_Table_1-Supplementary_Table_1_79_genes_causally_related_to_HCC

Genes (78): GRAMD4 PSRC1 AGPAT1 AFP GALC NT5DC3 CAMK1G APOC4 STX7 DFFB HLA-DQB2 STAT2 ME2 SMTNL1 ZNF23 CELSR2 ZNF493 ETNK1 DAXX SORT1 CROCC WDR3 SMIM20 HLA-DOB TBKBP1 CDC14A CLEC18A KCNB1 DHRS1 POU5F1 HLA-B GSDMD NECTIN2 CAPN12 LTBP3 DISP2 CYP21A2 ARSA ITGAD RPL28 GOSR2 SLC7A9 IL4R LLGL1 BAK1 ZNF589 FADS3 CNIH4 ZFYVE19 MICA MASP2 ZDHHC7 DXO UVSSA NOTCH4 HLA-DQB1 ATF6B HLA-DRB5 NUDT19 OR2I1 HS2ST1 ALLC TAS2R4 POGLUT1 CYP4A22 ZNF506 C1GALT1 LGALS1 TMC4 ZNF675 PIGZ SEL1L3 LY75 MYO5C SMC2 ADAT1 MRE11 PRMT7
Column: 12935_2025_3931_MOESM1_ESM.xlsx-Supplementary_Table_1-Unnamed_2

Paper: PMC12369108
